Paper: PMC10927567 (part 3 of 5)
Gene lists read by software from the paper's tables and supplementary files (Rummagene). Names were converted to human gene symbols, whatever the organism studied; row order is not kept.

Column: 41592_2024_2181_MOESM4_ESM.xlsx-Dataset_6-Unnamed_6
Genes (1953): USP47, NFX1, MDC1, CDCP1, UHRF1, PREP, RREB1, PARP1, PDLIM5, SEL1L, CKB, UBA2, POLR1B, ARHGDIA, GNAI1, ETF1, TENT4B, CCT6A, TOP2B, NPLOC4, CHTOP, ACACA, ANAPC4, L2HGDH, SDHA, ALDH7A1, PSMA3, ZNF740, CCNL1, TMEM51, THUMPD1, NSF, CEP131, PPP6C, RAB13, CSTB, TRA2A, GDI1, SURF6, FKBP5, PTPN12, GOT1, FASN, ITGB4, HPRT1, STAU1, KIF23, EIF2D, SLU7, SRSF11, LDHA, LSR, DHX9, USP39, YKT6, MYO1C, CHAF1B, LAD1, XRCC6, DOCK7, ACSL5, THOP1, SLC19A1, KTN1, UQCRC1, RPL21, TNPO3, OSBPL10, PGM2, UBR5, PKM, SLC2A1, TSFM, EREG, DDX42, PHRF1, ALDOC, DCAF7, KIF4A, TKFC, PSMD12, APIP, MYCBP2, NXN, PPP1CC, RRP9, PIP4K2A, NIFK, FABP5, SMS, EPCAM, PURB, IPO7, FLVCR1, PREB, EPPK1, CNNM4, SSR3, DIS3, PPP4R2, TXNL1, OGA, DHX30, AHCY, ITGAV, TBC1D24, PTGFRN, RPL29, SEC63, PTPRA, PKN1, C19orf47, GCLM, NDRG1, RBBP6, LMNA, HBS1L, KLC1, YWHAB, DDB2, PGM3, PRPS1, SEC13, WDR82, CSRP1, SLC12A2, RIOK2, ZNF185, DNAJB1, ADSL, FAM120A, TRMT1, MYO1B, CPNE3, ZNF512, MRPL1, CCT3, UACA, DCAF13, FEN1, CCAR2, RPS20, SNRNP200, CPNE7, MPHOSPH8, NFS1, NOP16, CAPN1, IL18, TPR, DNAJC10, NOL9, PLOD2, PABPC1, TRIP10, CNTNAP1, BTF3, RPL8, OAS3, RUVBL2, FRG1, TRUB1, HTATSF1, HNRNPL, SRSF1, TCF12, FNDC3A, TUBB8, BYSL, SON, TMEM131, GPR108, AREG, FTSJ3, LAMB1, DDX31, TASOR, PARN, RPL14, RPL13A, NCAPH, AARS1, CHAMP1, YWHAZ, SEC23A, RNMT, CAND1, AXL, TIAL1, PTCD3, SH3PXD2B, RCC1L, CIRBP, PSIP1, COPB1, WDR4, SH3BGRL3, RAB21, CPSF6, APP, MAGED2, G3BP1, PPID, GMPS, SLC29A1, KPRP, ZNF280C, ZC3H7B, NONO, TMED10, WDHD1, TNIK, HSPA14, TMEM106B, SDF2L1, ALDH9A1, ZMYM3, UNK, GTF2E2, OLA1, RPL35, PHLDA2, POLR2A, METAP1, RANBP3, ARIH1, RPL7, LRPPRC, CTSD, ABCF3, GNS, SUZ12, MDK, DHX15, NUDC, LLGL1, TUBA1C, HLA-A, PHF5A, ARHGAP29, EFTUD2, RPL30, DDX39B, SPTLC2, SYNCRIP, KDM3B, SEC62, EIF5, PCCA, SRRM1, ATF7IP, P2RX4, HLTF, PRPF40A, RPL32, PDE12, APEX1, PNPT1, RPS4X, RAB18, ATP1B3, EIF3G, EIF2AK2, CPSF1, APOB, IPO5, PIK3R4, CWC22, SRSF4, PLCB3, CTSC, MCMBP, RBM3, CIAO1, DBT, SLC25A3, ADAR, RHEB, WTAP, QDPR, CMAS, RBPJ, MACROH2A2, MGA, ACO1, CORO1C, WDR48, VDAC3, LSM14B, RRP1B, AP2B1, AKR1B1, TDRD3, NACA, PTPN11, ADH5, RPS17, NCAPD2, SORL1, CCDC59, ANKHD1, CEP170, GNL1, SMARCC1, NOB1, NUMA1, RIF1, ELP1, NDUFS1, NHLRC2, TMED2, CARM1, KRR1, NAA15, MVP, CAPNS1, SPRY4, TASOR2, PFKP, PDIA3, RPL22, HSD17B4, SEC24C, YBX3, TCEA1, UTP15, ACO2, PLEC, EMD, EPHB4, CLINT1, NPM1, DIAPH1, KNL1, HNRNPH1, RPL22L1, ADAM10, UIMC1, RPA1, AP3D1, PSMC3, SYMPK, CDC37, CLIP2, LDHB, PPIL4, UTP18, OGDH, LRRC59, TSPAN13, ABCC2, CLU, NOAZFP, MLEC, SEC31A, PCBP1, LGALS3BP, AGPS, EIF4A1, GSS, CD44, NOP56, DKC1, XPO5, HK2, EIF2S2, RTCB, ZNF106, GSK3B, LEO1, ERI1, GNAI2, RPL27, TCP1, RPS5, MTUS1, WDR3, ANP32A, SNRPD1, SORT1, SRPRA, CASP14, ANXA6, RRM1, CAPRIN1, SMC3, PPAN, SLC44A2, PTRH2, GSR, GEMIN5, CNOT12, BZW2, EHMT1, ITGB1, FRAS1, AKAP8L, MATR3, U2SURP, USP14, NSUN5, PRRC2A, PRCP, TTLL12, LAP3, MRPL10, RPS11, CPT1A, BAZ1B, ALDOA, ARHGEF2, ANKMY2, ACTN1, XRN2, PRDX3, SMC2, DDX52, VCL, RAB35, RSF1, PHB1, ARHGAP18, ACTL6A, PSMA5, TLE3, CAST, LIG1, LASP1, AGAP3, H1-2, VDAC1, SLC25A6, RPS19, THOC3, KANK1, HDAC2, EDC3, SDF4, RPL31, SEC24B, RPL13, PHB2, LNPEP, SRSF9, UBAP2, RTF1, ANXA4, NPM3, POP1, PRPF6, F11R, CRLF3, TWF1, FBXO22, MAN2B2, ADSS2, USP10, RPS6, UBE3A, SFXN1, CPSF2, GNAI3, QSER1, CTSZ, DHX16, NEMF, HSPE1, TUBA1B, ECPAS, PRKAR2A, RAC1, MYOF, LGMN, OGFR, HSPA5, DSG2, SQSTM1, HM13, ACSL3, AKR1A1, TKT, PSMA7, MSH6, GAK, PNN, PSAP, FIP1L1, LIG3, APEH, NLE1, PGM1, SARNP, SRBD1, SCAF11, WRNIP1, SMU1, IDH1, CD2AP, ESYT1, RBM39, USP5, GTSF1, PAF1, SPATS2L, EIF3A, PRPF4, PNISR, KPNA3, ATG16L1, IARS2, MTREX, CLK2, MET, LARP7, PELP1, WDR43, SMARCA4, DSTN, NUP160, SEC23B, TCF20, GATAD2A, TGOLN2, MICB, CFL1, GCN1, CSE1L, PSPC1, NT5DC1, SKIC8, WAPL, ELAVL1, RRP8, H1-0, NOSIP, PDIA4, LARP4, UGDH, PRDX6, PRKDC, CHAF1A, DSG1, HNRNPLL, GPX1, WDR70, LUZP1, ABCC1, CWF19L1, SAE1, SUPT16H, RPS3A, PGD, SIRPA, WDR62, CELF1, PDS5A, DHX40, GNB2, RO60, XRCC5, ZNF280D, AIP, HNRNPD, SSX2IP, LSM8, ATP5F1D, GAPDH, EHMT2, PPP3CA, PTBP3, PLD3, ZNF638, UBTF, CDC50A, CNN2, RBM17, RPS21, PLAA, WDR6, DDX47, PINX1, GTPBP1, HNRNPR, CIAPIN1, TPM4, DHX8, LAMA5, PFKM, HIRIP3, SRSF7, SNRNP40, MAK16, KIAA1671, ARL6IP4, ZC3H14, GOLM1, KAT7, KIF5B, ECH1, ALDH1A3, RBM26, MTA2, SLC43A3, HNRNPDL, CNOT1, NOL8, DSC1, ANKRD17, PROCR, KHDRBS1, ARFGAP2, COLGALT1, RBM5, ESRP2, HSP90AA1, DNAJA3, KLC2, ZNF85, DYNC1H1, GNL3, THUMPD3, GSTP1, PXN, MPZL1, FOXK2, SACM1L, TIPRL, NCSTN, DNMT1, GOLM2, BMS1, TPX2, PFAS, SF1, EXOSC10, AAMP, SRRM2, WDFY1, CYFIP1, ELOA, SPEN, EMC1, ATG9A, KIF11, RBM22, ASCC3, GTPBP4, NOC2L, POLR1C, RPL4, PPIB, KIF1B, PPP2R2A, POGZ, SPTBN1, YTHDC2, CAPZB, GDI2, MDH1, ARPC1B, ARCN1, PALLD, PRKAR2B, GNL2, DIP2B, NEDD1, PURA, SPRYD7, YWHAH, HMGB3, DCAF8, FHL2, ILF2, NOL10, NUP98, RPL6, MAP3K7, LONP1, EDF1, RPS27, HNRNPUL1, TCOF1, SPTAN1, OGT, LUC7L, EVPL, HUWE1, RPS18, PLIN3, ANP32E, CTCF, RFC3, ACTR3, MPHOSPH10, RPL7A, UPF1, ATP6V1A, DCTN1, AKAP9, ATP5F1C, GSN, PPIA, NTSR1, CSDE1, PSME2, ZFAND1, ASPH, WDR12, MTPN, PTK7, AIFM1, DKK1, MAP2K3, ALDH18A1, FAS, PRPF38B, IMPDH2, RAB14, CNN3, PWP2, UTP3, NUP50, PSAT1, ATP1B1, LRWD1, PSMD3, FARSB, DHX38, PEPD, HADHB, SDHB, MOV10, DCAF1, PSME3, RPS25, RPL18, SLC9A7, SNRNP27, STT3A, PPP1CB, RBBP7, RPS6KA3, CENPB, DPP3, EPHA1, TARDBP, PSMA1, EEA1, ATIC, L1CAM, FN1, ING3, ACLY, AIMP1, ERCC3, DNAJC21, SP1, SETX, MFAP1, ITGB5, SEC23IP, NOTCH1, LMNB2, PEBP1, MTAP, PTK2, USP24, C8orf33, AP2M1, RECQL, U2AF2, HSPB1, PPIG, CCT7, KRT18, PGK1, ZYX, ASS1, JMJD1C, HNRNPAB, DDX19A, LDLR, ESD, RPP30, LARP4B, LRRC47, HERC5, ETFB, SACK1D, IMMT, ELL, SETD3, MYADM, TMEM237, VAMP7, HNRNPH2, TM9SF3, CKAP4, NEURL4, CSTF2T, CNDP2, ATAD2, RNF20, RPN1, HNRNPK, GFPT1, PPAT, SF3B3, VAT1, PAAF1, COPB2, RRM2, DDX10, LAS1L, YBX1, DDB1, HK1, WDR5, RPL17, WDR46, IGSF3, SF3B2, MAST3, FDXR, TES, PAPOLA, GPATCH4, HSD17B10, HSPA4L, DNAJC2, PAFAH1B1, PRKACB, PUM3, RPL24, NIBAN2, PRMT1, ATP5F1B, PTTG1IP, RSRC2, CAD, UBR2, EEF2, PSMD4, CALD1, SRPK1, ACSF3, PAICS, SPTLC1, SRP72, GPHN, TRIM56, IDE, DHX29, TBCD, TK1, LSM14A, HNRNPM, CADM4, PHGDH, COPA, DAZAP1, PSMC2, RNGTT, SETDB1, YTHDF2, NCBP1, AP2A1, EIF4H, EIF4G2, PDZD8, CDC73, ZNF146, PSMB6, PELO, EIF3I, BIRC6, OTUD4, RYBP, WDR89, EIF4B, AHCTF1, TBC1D15, PUM1, WDR76, CDK1, SSRP1, PCBP2, LUC7L3, FBL, HMGB2, MCM5, CDK11B, SRSF2, OXCT1, MRPL39, RELA, CLPTM1, KIF2C, FKBP4, OSBP, RFC1, IGF2R, SUB1, AGL, GALNT2, RPS14, PFN2, PDP1, METAP2, SLC39A10, PDLIM7, RANBP2, MGAT2, FLII, PYGL, RPL18A, KHSRP, PLPBP, S100A8, HADHA, TP53BP1, CD55, CTTNBP2NL, THRAP3, PRPF8, TXNDC5, DBN1, ZFP62, IMPA1, BOP1, GTF3C4, MTHFD1, ACADVL, SLIRP, TPI1, UBE2O, YARS1, VTA1, RPS12, GPR107, RFC4, IPO9, SEC61A1, USP36, OAT, SEC61B, DENR, JAG2, PSMG1, PHIP, GTF3C5, MRPL2, SERPINH1, ZC3H15, CORO1B, ACIN1, EIF3L, LTV1, RBMS2, SMN1, SF3A3, ISYNA1, ABRAXAS2, PRPS2, HSPA4, CCT8, SHMT2, MED1, PPL, RPS7, ZMYND8, MCAM, QSOX2, ILKAP, KMT2A, GAN, ATP5F1A, ATXN2, ZMYM4, CPD, ACP2, SBSN, NARS1, EEF1A2, INTS12, AKAP8, ZC3H13, NPTN, YTHDC1, CCDC137, FHL3, MYH10, ST14, S100A11, NUP37, CTNNB1, VCPIP1, SF3B1, AKAP11, DCXR, CANX, HNRNPC, UBR1, NOTCH2, TUBA4A, PDCD11, ELP3, RBBP5, DNTTIP2, BSG, MBNL1, HNRNPU, RAB1A, DNAJC7, TUBB6, FAT1, MYH9, DDX49, PES1, CTPS1, AFDN, S100A9, PRMT5, POLDIP3, USP9X, POLR3B, AKAP13, MSH2, NOP2, PHF6, NUP133, MAGEB2, LEMD3, WDR37, CHEK2, BLVRB, XPC, GGCT, ITGA6, KDM2A, SMARCA5, POLD3, ATP6V1H, CPOX, RPS23, PIK3R2, LIMD1, PRNP, DDX27, ALCAM, GANAB, SHTN1, TUBB3, CNOT3, CACYBP, DEK, MDH2, RFC2, SPAG9, DDX51, CSK, PRKCSH, TOP2A, MT1X, PRDX1, ZC3H11A, TUT7, EIF4E, RNH1, HCFC1, KDM1A, LARS1, SNRPD3, BRAT1, SAP30BP, MARF1, TOP3B, UBR4, LAMP1, SNX27, FTH1, GLO1, CLTC, RTF2, PPA1, TCAF1, PUS7, EXOSC7, SLC3A2, RAD18, RAB6A, ITPR3, NSUN2, RAB10, DDX24, RNPEP, HNRNPUL2, CNOT2, BUB3, SMCHD1, DCTN5, HECTD1, PA2G4, MAVS, CUTC, FLNC, INSR, THOC2, FNDC3B, JMJD6, RBM33, GMPR2, EIF3H, ATP6AP1, F3, PRDX5, SCAF1, RANGAP1, SYT1, DVL3, C1orf35, ADGRG6, DRG1, SLC39A14, ZRANB2, CDC5L, TAF15, BRD2, KIF21A, DDX20, PBK, LBR, CCT2, MRPS5, RARS1, EIF3D, PRKAR1A, PRPF19, KPNA1, CHD2, CTNNA1, GOT2, SNRPE, LUC7L2, ZNF326, RBM15, SDAD1, SOD1, PTGES3, DPP9, RPL37A, FAM3C, SNU13, RPL9, MED14, DDOST, SRSF6, MKI67, EPRS1, TXNDC17, DLD, NFXL1, BCAP31, VAPA, PIAS2, NPEPPS, RPSA, DDX17, PSMA6, CSTF1, SLTM, SEC16A, RRS1, SUN1, CCDC124, KITLG, UBR7, HSP90AB1, PSMB1, PSMA2, EPS15, SORD, TRIOBP, SPINT2, CUL4B, USP8, ARK2N, KRT19, PLAUR, QTRT1, RAB5C, GART, DLAT, TRIP12, PRMT3, PSMC1, GNB1, DHX36, HP1BP3, ACTB, SUGT1, EIF3E, NOM1, ILF3, KPNA2, COPG1, MRPS30, NKRF, SYNE2, ITGA3, EDC4, RPS9, CBX5, RAVER2, FAM111A, RAP1A, EML4, UQCRC2, ERBIN, GPD2, CD59, M6PR, POLD1, SERPINB9, TRMT10C, SLC1A5, TBL2, DDX23, RPS2, COL1A1, HSP90B1, ABCE1, SFN, OSBPL8, ABCF1, ZNF451, GPATCH8, NUP155, STRAP, EIF6, SRPK2, PKP2, SLC25A5, RPL12, EIF5B, MED12, IFI30, YLPM1, XRN1, PODXL, MRPL3, ANKFY1, BPTF, STIP1, ANXA11, RSL1D1, DDX18, XPNPEP1, PFKL, RAN, ACOT7, CRABP2, NUDCD1, MACF1, ERP44, NKTR, MBD1, CPSF3, FLNB, CHD1, RBX1, RPL36, CSRP2, AP1B1, VARS1, TNRC6B, ANLN, UTP4, ATXN2L, CAT, CLCN3, SLK, HNRNPH3, DNAJA2, NHP2, MANBA, PSMB5, NDC1, SRM, GTF3C1, G6PD, C3orf52, CDKN2AIP, TBL3, SMC4, EPB41, PPP6R3, VCP, EPS8L2, CPNE1, TFRC, IGF2BP2, DYNC1I2, DCBLD2, ZC3H7A, SSBP1, EBNA1BP2, AHNAK, WDR77, SERBP1, ERH, ARID4B, SEH1L, ATRX, COL6A1, GTF2F2, EGFR, FBXO2, ADAM9, RPS6KA5, RPL34, TUFM, TIAM1, HARS1, ZCCHC8, NUCLEOLIN, HSPD1, CTTN, PCNA, ACAT1, HSPA9, TRIM28, GIGYF2, PPFIBP1, SREK1, CTSB, PKP3, FXR2, RANBP9, SBDS, STAMBP, PRP4K, DCD, PSMB4, MCM7, TTF1, S100A7, NOC3L, RBM34, AATF, MSN, UTP20, TUBB, RPN2, EIF2B3, FMR1, HSPH1, NFKB2, MAP1S, GOLGB1, NCOA5, ARPC1A, IGF2BP3, KIFC1, TXLNG, HDGFL2, MT-CO2, SNW1, RBM47, GPC1, HELZ, CHD3, RPL23, RBM19, ADAM17, TXNRD1, EPB41L2, NAT10, DDX54, SCRN1, TXN, NADK2, CCT4, CNBP, RBM14, ADRM1, RPL27A, CENPF, ZNF622, TJP1, INTS3, HSDL1, UTP6, RBBP4, RPS3, CNOT10, NRDC, CCDC86, BLM, PSMC4, MRPL37, TSLIG3A, C1QBP, LIMA1, ASMTL, NUP153, SCRIB, TRMT1L, HERC1, WDR55, RBM25, SECISBP2L, LMNB1, WNK1, LARP1, EIF2A, DDX1, TJP3, NAMPT, FBXW11, TLN1, PPP1R12A, FARSA, PDCD6IP, SNTB2, RPS15, PLP2, DBR1, ZNF687, WARS1, SETD7, YWHAE, PDIA5, RCC2, UPF3B, WDR74, POLR2B, DNAJA1, BOLA2, RBMX, CCAR1, PLRG1, PDPR, PSMC5, SRSF10, CPSF7, NOP14, MACROH2A1, WDR75, PCYOX1, XRCC1, FUBP1, EED, TIA1, CTBP2, TOR1AIP1, FXR1, PMPCB, BLTP1, GTF2I, RACK1, ERP29, SART1, IK, VPS13C, SRRT, MLLT10, LETM1, SMC1A, GRB2, ROCK2, PCYT2, AP3B1, KPNB1, FANCD2, PPP5C, NASP, PYGB, SLC7A11, EML3, DSC2, SLC25A10, RAD50, KARS1, IARS1, RIOK1, TOP1, GNPDA1, PPP1R10, CALML5, MYL6, GEMIN4, ZNF316, SIPA1L3, VIRMA, RPS8, DSP, CEBPZ, TRA2B, ZC3H18, ACTN4, JUP, TRIP6, CHD4, CHORDC1, ZNF143, SF3A1, SVIL, PCNP, FUBP3, EIF4G1, SRP54, FSCN1, MDN1, UPF2, ASNS, PRKCD, TMED7, PNP, EEF1D, EWSR1, RPL35A, USP48, RALY, NT5E, PDHA1, NXF1, EMG1, H4C1, SPINT1, EXOSC9, PATL1, ECE1, POLR1E, RNF40, ZC3HAV1, VPS26A, ZNFX1, UNC45A, GPI, IQGAP1, TRAPPC8, SLC7A1, RPL5, SCARB1, NDUFA11, CDK12, PDHB, BLTP3B, LSG1, SKP1, ITPRID2, ITGA2, PHF3, SUMO2, ATP6V1B2, SPATS2, ALYREF, MRPS9, ZNF609, ESRP1, CLP1, HNRNPA0, PLXNB2, CAPN2, AAAS, SUCLG2, RPRD2, ELAC2, ACTG1, NUP107, UBA1, NOL11, RCL1, PSMB3, ELP4, ESF1, AGO2, XPO1, SRSF8, ZC3HAV1L, STT3B, LRRFIP1, EHBP1L1, HADH, NEK9, ARHGAP12, ELP2, ASAH1, ANXA5, NUP210, OSBPL3, DBNL, GRSF1, CLUH, PDS5B, R3HDM2, EFNB1, MRPS31, SNRNP70, PFN1, STAT1, VCAN, KLHL18, RANBP10, TPP1, YPEL5, PUM2, PRRC2C, RIOX2, SLC4A1AP, PTPN23, RBM27, CKAP5, LAMC1, NOP58, CAP1, PRR14L, PAK1IP1, HERC2, RLIM, MTHFD1L, ZFP91, HLA-C, PYCR1, PABPN1, TONSL, LYAR, YIPF3, ABCC4, RPL28, MCM4, BRD1, WIPI2, KIF1C, ADNP, HSPA8, HNRNPA2B1, SUMO1, P4HB, CHERP, PMPCA, POLR1G, EPHA2, WDR1, NUDT5, GNL3L, HNRNPA1, RAD23B, MYBBP1A, CARS1, G3BP2, RAB3GAP2, EML2, HNRNPA3, SUCLA2, BAIAP2L1, ENO1, IPO4, PGAM1, CSTF2, GTF3C3, USO1, SCAF8, CACTIN, ANAPC1, NSD3, WDR36, GBF1, BRIX1, RBM28, USP3, DCAF11, MRPL38, FUS, DARS1, CUL3, MYH14, SUPT6H, SHCBP1, IRF2BPL, TARS1, GALK1, WDR18, GLG1, NAP1L4, PABPC4, CBX3, HYOU1, POLRMT, BAG3, RACGAP1, SART3, UBXN4, HDLBP, TRAP1, SMARCC2, RPS15A, TSLIG3B, RHOA, SRSF5, RBM6, TCF25, PRC1, TRAFD1, GPC4, RPS16, RBM12B, TMX1, SMTN, EIF2S1, EPHB2, MAP4K4, POR, NBAS, WDR33, ABCF2, NSD2, USP7, RDH11, RCC1, TNPO1, ATP1A1, RPS24, ANP32B, RRP1, PSMD1, R3HDM1, SETD1A, PARP4, DNPEP, GIT1, RBM10, USP19, USP15, TRIM25, ASH2L, CTDP1, EIF4A3, MALT1, ANXA3, SLC7A5, DDX56, MT1E, TOE1, CALR, PAPSS1, UTP25, PFDN2, MARCKSL1, DDX21, YWHAQ, PSMD2, ZFYVE16, EZR, TPP2, MTDH, RPL19, CTNND1, ERBB2, FKBP10, GTF2F1, CARMIL1, RAB12, KIF2A, RNF149, NSRP1, TNFRSF10A, GTF2A1, PSMD14, HAUS6, CDK13, RAD21, ANXA1, CHM, ATXN10, RBMX2, COIL, TALDO1, PLS1, NUP214, MCM3, SRC, SLC4A7, SIN3A, STMN1, GMPPA, DDX6, AHCYL1, STXBP2, AKAP12, SFPQ, TNRC6A, TMF1, SERPINB6, DNMBP, RAB8A, RPL10A, SSR1, NUP205, ETFA, UTP14A, RBMXL1, KRI1, LTA4H, CDH1, RRBP1, MTERF4, LRBA, DIDO1, MCM6, LGALS1, NOC4L, BOD1L1, RPL3, TTC17, LSM12, VAMP3, MCM2, RPL10, DNAJC11, LANCL2, SSB, PARK7, PPP1CA, RPTOR, DDX39A, PTBP1, HMGN5, TBCB, CDH3, SETD2, DDX50, ZMYM1, SAFB, PSMB7, CS, SUSD2, PGP, ARGLU1, RAB2A, PCYOX1L, CHCHD3, CLASP1, RPL23A, NAA10, PDIA6, RUVBL1, PSMA4, NAP1L1, PRRC2B, RNPS1, EIF3B, HSD17B11, STAT3, ADAM15, MRC2, PRDX2, HEATR1, AHSA1, KCMF1, FLNA, ATP2A2, TMPO, CKAP2, CLIC1, RAVER1, IWS1, NTMT1, YWHAG, CAPZA1, PAK4, UTP11, KLHDC4, UBA6, ZFR, BAZ2A, FNBP4, ZC3H4, WDR11, AVL9, CDC42, NMD3, ARPC2, SBNO1, NOLC1, NSA2, RAB7A, PRPSAP1, MRPS18A, DPYSL2, CTR9, RPL15, BCLAF1, SRSF3, TRIM65, PLCG2, SND1, MEPCE, TCERG1, VDAC2, PPP2R1A, PPM1G, CD109, AKAP17A, DDX5, TSR1, SENP3, RRP12, PPME1, DPF2, USP11, BCCIP, SUCLG1, MYDGF, HAT1, SRP68, UBAP2L, HDAC1, HDGF, MAT2A, CRYZL1, PVR, SLC39A6, EAF1, SUPT5H, NHERF1, CCT5, PLOD1, CSPG4, HNRNPF, RRP15, NMT1, ITGA5, MAP4, PUF60, COL6A2, DDX46, RPL11, URB1, UGGT1, RPL7L1, BUD31, SUGP2, DLST, PCM1, AFF4, ERO1A, TPT1, NUFIP2, NUP93, EEF1G, ADGRL1

Column: 41592_2024_2181_MOESM4_ESM.xlsx-Dataset_7-Unnamed_6
Genes (814): EIF2D, RRP1B, ZYX, SPATS2L, RPL31, SSBP1, NCSTN, CTR9, UPF1, DDX21, SF1, CPD, TMX1, UBAP2L, CFL1, CNOT12, RFC1, EIF2S1, DCAF13, CAPRIN1, APEH, YLPM1, HNRNPD, CCNL1, FMR1, PXN, DDX10, APOD, RPS15, RPS15A, HNRNPDL, SORL1, ZC3H15, LAMP1, KRI1, NAA25, SPTAN1, BRD2, MICB, ABCE1, SON, TXLNG, MOV10, NMD3, GNL1, USP7, MPZL1, FXR2, PFKP, POLR2A, OTUD4, TOP1, HSP90B1, SRSF9, TRA2B, SUMO1, DNAJC2, EIF4G1, DDX54, EIF5B, GNAI2, STT3B, TRIM56, ST14, ANP32E, ZC3H18, SRP72, HNRNPU, RPS6, CCT2, C1orf35, MYH9, ACTG1, CAT, POLR2B, FAM3C, ASCC3, FTSJ3, DKK1, CLU, CHD2, SRSF5, KPRP, HSPB1, PDIA3, AKAP9, ANP32B, SHTN1, YWHAZ, LDHB, TCF25, MTHFD1, XRN2, ODF2, MEPCE, PRPF38B, TKT, SF3A1, HNRNPF, MDC1, CTNNB1, RACK1, CBX3, RAB5C, GTF2F1, CAPN1, RSRC2, SLC1A5, GGCT, GPHN, LRPPRC, TCP1, PRDX4, SPAG9, MAP4, SLC38A5, RPL18A, PRRC2B, RPL30, TRIP6, SLC39A14, MRPS18A, IDH1, DDX23, TGM1, FUBP1, RPS14, YTHDC2, NEMF, ASPH, RPS24, PDLIM5, YTHDC1, PCM1, PSMB6, PRRC2A, RBM19, CTNND1, PKP3, BMS1, SLC39A10, PRNP, ZC3H4, PLXNB2, SRP68, HELZ, POF1B, HNRNPH1, RPSA, RALY, RPL27, ENO1, HNRNPM, PUM1, ACLY, PDIA4, LMNA, MSN, TRIM28, MTDH, CAD, SDC4, SPATS2, SLC19A1, AKAP17A, TUFM, SMC4, AKAP8, DSTN, HSPA5, USP36, RBM34, TBL3, NAA15, MARCKSL1, PCBP1, PSMD2, ATP2A2, RRP1, RBM39, ANP32A, ZNFX1, NUCLEOLIN, S100A11, ANKHD1, FUBP3, GAPDH, CHORDC1, NOC2L, LSM14A, DDX46, HSPA9, RUVBL2, RPL24, MYBBP1A, SNRNP70, SRSF10, XRCC6, LARP7, RPL32, RRS1, ILF3, MRPL43, LARP1, EIF4G2, MT1E, CLUH, GLG1, H1-2, GOLM1, ITGA5, SSB, NOM1, TRA2A, RPS8, STAU1, RRM1, RPS13, MET, PSMC5, DDX24, KHDRBS1, SBSN, GPC1, CLIC1, MAK16, CAP1, RPL4, PRPF31, LDHA, ATIC, FARSB, NUFIP2, RPL22, RBM3, PRKDC, RNH1, PCBP2, RPL14, LNPEP, MTUS1, ATP5F1B, LSM8, SFN, PTBP1, CEMIP2, HUWE1, RYBP, MRPL1, COIL, CKAP4, DNAJC10, GPATCH4, PSMC2, SPTBN1, RPS9, G3BP2, TARS1, ADAR, YARS1, IGF2R, ANKRD17, SUPT16H, MCM4, NARS1, ELAVL1, EREG, RPA1, DSG2, EPHA2, PFAS, SF3B2, SUMO2, ITGAV, TMEM237, HNRNPA0, ATG9A, CSTF2, ITGB1, CALML5, HSPD1, STRAP, EIF3D, RBM10, NAP1L4, AP3D1, TRMT1, TXN, SRSF7, SART3, NOP56, LUC7L3, NOP16, CHD1, RPL27A, EEF1D, IARS1, KRT18, PRPF6, CSTA, FASTKD2, HMGN5, LYAR, PTBP3, ATRX, SEC61B, IQGAP1, TCOF1, TRAP1, PAF1, TLN1, DEK, NSUN2, CCT3, DDX56, NONO, AKAP8L, RARS1, RBBP6, HSP90AA1, ELP1, NOLC1, EVPL, MATR3, PUM2, ABCC1, NCAPD2, EIF4A3, EPRS1, CCT4, MCMBP, RPS11, RPL10A, YTHDF2, KPNB1, CD47, EWSR1, PWP2, HSPA8, NOC3L, KLHDC4, GNL3, PHB1, PABPC1, USP5, LUC7L, RPL3, RPL23, SMARCA5, CCT8, ADAM15, PNN, PABPC4, SDAD1, POLR1E, GSR, TFRC, KRT6B, ASNS, RPL18, COPA, MCM2, CAPZB, HNRNPH2, HSPH1, LARS1, CLPTM1, MRPS5, DYNC1H1, NRDC, CBX5, ADAM9, PARP1, PRPF40A, RPL22L1, LRRFIP1, SEC62, JMJD6, EZR, RPS18, SF3B1, YWHAQ, JUP, NUP210, IGF2BP3, PLEC, HSP90AB1, RPL15, LUC7L2, ZNF622, NMT1, RSL1D1, BAZ1B, DDX17, NPTN, CELF1, FKBP4, WDR1, IGF2BP2, ZC3HAV1, CKAP5, AGO2, PKM, SRSF11, FKBP10, SETD1A, RPL29, AHCY, NPW, MYO1C, CD59, MAGEB2, CWC22, PTMA, GART, CASP14, EBNA1BP2, QTRT1, STIP1, OLA1, EXOSC10, QSOX1, CADM4, RTF1, DNMT1, NOP58, DAZAP1, CD109, DDX20, EDF1, FABP5, DKC1, ANXA1, SND1, PSMA6, HEATR1, ZC3H13, PPP1R12A, LAMP2, CAST, WDR36, POLRMT, PKP1, RPL10, CSPG4, ARCN1, SERPINB12, KARS1, NAT10, TBL2, RPS25, FUS, RPS23, CENPF, FLNC, HARS1, DNAJA2, HNRNPA3, BOP1, ARG1, DSG1, CSDE1, TPI1, KIF2C, ATP1B1, SART1, HNRNPL, PPIG, HNRNPR, NPM1, ITGA2, SFPQ, RPS2, RPL12, RPS19, NOSIP, DDX42, ACTN4, THRAP3, RRBP1, DDX5, ANLN, THUMPD3, M6PR, SRSF1, TRIM25, SLC7A5, AHNAK, ABCF1, RPL23A, FLVCR1, SRPK1, SDC1, RPS20, NUMA1, PDCD11, HNRNPA2B1, CEP131, EDC4, RPL9, DCD, UBTF, UTP18, TPR, TIAL1, MDN1, PDCD6IP, PPM1G, ATAD2, FLNB, PDIA5, S100A9, MYO6, SYT1, PPAN, AGAP3, LARP4B, TBC1D31, PTGES3, SUPT5H, MKI67, TNRC6A, RPL37A, ATXN2L, CPSF6, RPS7, GSDMA, USP9X, RANBP2, HIRIP3, MCAM, GNL3L, GMPS, AKAP12, PURB, ZFR, BOD1L1, ITPRID2, PRMT5, CTSD, SRRM2, LAMC1, SNW1, GANAB, YIPF3, KIF5B, TUT7, UHRF1, CHD4, RBM15, CUL4B, RRP12, ARGLU1, DHX30, SLTM, ITPR3, HYOU1, CNOT1, NSRP1, FAT1, UTP15, SMARCA4, THOC2, PGK1, EIF2A, EIF3B, UBA1, EIF3G, NKRF, RPL6, GEMIN4, H1-0, USP10, SNRNP200, SHMT2, PES1, SUGP2, METAP2, LARP4, BCLAF1, SPINT2, LAMB1, SSRP1, RPL17, TMEM106B, LEO1, SLC29A1, DNTTIP2, PA2G4, SRSF6, ESRP2, AARS1, CNBP, RBM26, BPTF, FLNA, RPL13, WDR43, SRSF2, BUB1B, DNAJA1, EEF1G, IPO5, CDC37, R3HCC1, P4HB, SERBP1, NOB1, CTNNA1, CTTN, DARS1, TGOLN2, ROCK2, POP1, EIF2S2, LRRC47, COPG1, G3BP1, RPS3A, RPL34, ACIN1, EIF3A, HDGFL2, LRRC59, RPL8, VCP, NASP, FXR1, GNS, RPL11, SURF6, LMNB2, DBN1, XRCC5, SREK1, ATP5F1A, PPL, TXNRD1, PRDX2, TRIP12, PTPN11, NUCKS1, CKB, RPS3, GCN1, BUB3, EIF3L, RPS5, CDC42, CACYBP, PRDX1, LTA4H, SEC16A, NOP2, LETM1, MCM3, RPL28, GNL2, TXNDC5, TNPO1, CDCP1, ZNF326, SMN1, LGALS7, RPS16, PODXL, FAM120A, U2AF2, UTP14A, U2SURP, SLC3A2, CALR, CCAR2, RUVBL1, PDIA6, DDX27, NHERF1, RPL7, GYG1, ATXN2, SLC7A1, NOL11, CPT1A, SRSF8, PKP2, PTGFRN, BSG, PTK7, UTP25, LIMA1, GOLGB1, NUDC, LONP1, EEF2, VARS1, EIF4H, SF3B3, ALDOA, TNRC6B, LMNB1, ARHGAP29, MDH1, ITGA3, YWHAG, GPC4, GIGYF2, FASN, LGALS3BP, HNRNPA1, WDR46, C8orf33, LASP1, ZNF638, RCC2, PLPBP, VCL, PPIL4, CHERP, ALCAM, DCBLD2, PAICS, PRP4K, CCT5, SRSF3, THUMPD1, EGFR, CDK11B, UBE2O, LDLR, HDLBP, WDR75, KPNA2, ZRANB2, HTATSF1, DHX29, GTPBP4, ADAM17, PEBP1, MRPL37, IWS1, LRBA, RPL7A, HNRNPH3, ERP44, CDH3, HECTD1, CD44, YBX3, SUB1, HNRNPAB, EIF4B, SYNCRIP, ARL6IP4, ESF1, EPCAM, ESRP1, KTN1, S100A8, MTERF4, GEMIN5, HNRNPC, PRRC2C, FIP1L1, R3HDM1, SRRT, RPL19, HMGB2, PRPF8, INSR, CANX, CDC73, HP1BP3, ITGB4, TES, RBM14, CLTC, RBM28, EIF6, RPL5, MVP, ITGA6, DSC1, ZNF598, SAFB, SLC12A2, HSPA4, CCDC124, RBM25, DHX9, CCT7, FARSA, MCM6, TAF15, VCAN, GRSF1, HNRNPK, CCT6A, TGM3, KIF2A, LGALS1, G6PD, HAL, RPS4X, DSP, KHSRP, YBX1, DHX15, UBAP2, TARDBP, PVR, RBMX2, FSCN1, H4C1, AP3B1
